Paper: PMC12082570
Gene lists read by software from the paper's tables and supplementary files (Rummagene). Names were converted to human gene symbols, whatever the organism studied; row order is not kept.

Column: Table4.xls-CTD-Gene_tagets_for_olanzapine_screened_from_Comparative_Toxicogenomics_Database_CTD
Genes (147): C4B SERPING1 HRH1 RGS7 MAOA IL6 KCNIP3 S100A9 ADIPOQ GRIA2 CS C4A BCL2 A2M MAOB NUMBL GPT APOH BDNF PRRC2A MAL TH AKT1 F2 KCNH2 KLC1 C6 HTR2A PDE1A DRD3 APOA4 POMC HMOX1 ABCG2 FN1 CYP1A2 C9 CAMK2A GRIA3 CHRM1 SERPINA3 DRD1 TP53 FABP1 ACACA KCNA1 RELN APOB AQP4 COMT ACOX1 SLC2A4 TNF TRPV1 APP ALB IL1B VIPR2 FGF2 AFM HMGCS1 CPT2 LEP FOSL1 NPTN PIK3R1 TRPV3 DAB1 KCNAB1 DCLK1 PNPLA2 PDE8B SOD1 NEDD4 SYPL1 GCLC JAK2 GHSR LDLR C3 SREBF2 BIK PLP1 SNAP25 SHBG ITIH4 GC NCAN CFB BAX DRD4 MAP2 CAT UCP1 TTR HPX IL10 STAT3 SLC22A2 COL1A1 HMGCR SLC27A5 GAD2 GHRL SLC27A2 APOC3 ABCB11 GFAP SLC22A5 ADCYAP1R1 ITIH2 SREBF1 GAD1 CLU HTR6 DRD2 CP PRKAG2 CTNNB1 PRL A1BG KNG1 APOA1 HRG SC5D CFH NFE2L2 PLAC8 FOS VLDLR PPARGC1A SERPINI1 C5 FASN INS RTN4 ABCB1 NPY PPARG HTR2C AGRP GSK3B NFKB1 RAPGEF4 CREB1 SLC7A11 MTHFR

Column: Table4.xls-SwissTargetPrediction-Gene_tagets_for_olanzapine_screened_from_SwissTargetPrediction_database
Genes (108): BRD4 DYRK1A PTGER2 BRD2 TGM2 NOS2 ATR CCND2 BACE2 ELANE NR3C2 CHRM5 ACHE DRD5 IDO1 FNTB DRD4 ADRA1D ADRA2C CHRM4 PYGL PDGFRA NPEPPS CSF1R CTSS PSENEN SLC6A4 IGF1R MTNR1B APH1A MAPK8 HTR2C OPRM1 BRD3 STAT3 TSPO TDO2 HTR1A HRH1 HTR3A KCNA5 ADRA2B GPR139 PSEN2 HTR1B CDK5 KCNH2 BAZ2B CTSB TLR9 NCSTN HCRTR2 P2RY1 HTR2B CDK8 PSEN1 PIM1 PARP1 RBP4 CHRM2 MTNR1A BAZ2A CTSG HTR2A PDE4B PFKFB3 MAPK14 OPRD1 CAPN1 ADRA1B CTSK KIT CNR2 F10 NTRK1 DRD3 PGGT1B H1-0 KCNJ6 NPY5R APH1B HCRTR1 SHH KCNJ3 ADRA1A CHRM1 CDK5R1 FNTA JAK2 PREP OPRK1 CTSL ADRA2A CNR1 SLC27A1 PIM3 SMO BRAF DRD1 MGAT2 DRD2 CDK4 CHRM3 KDR MMP1 CMA1 HTR6 HTR7

Column: Table4.xls-Binding_DB-Gene_tagets_for_olanzapine_screened_from_BindingDB
Genes (21): HTR2C HTR2B HTR7 KCNH2 ADRA2A HTR6 HTR1A HRH1 DRD4 ADRA1D ADRA1A CHRM4 DRD3 ADRA2C DRD1 ADRA1B SLC1A1 DRD2 HTR2A H1-0 CHRM1

Column: Table4.xls-TargetNet-Gene_tagets_for_olanzapine_screened_from_TargetNet_database
Genes (85): DRD4 HTR1A HTR7 HTR1B RIPK2 CLK1 NR2F2 PRKCE CDK7 RET ALPL PRKCB HTR1E CHRM1 PTPN7 S1PR2 PDE7A HTR2A CTDSP1 TYK2 RELA DRD3 HRH1 DRD1 FYN CHRM5 PIM2 CYP2C19 RAC1 RORA CASP9 DUSP3 GALR3 DRD2 GPR35 APOBEC3G HTR1F CDC42 CHRM4 BCL2A1 ROCK1 HTR3A CHRM2 IRAK4 HSD11B1 TAAR1 PLA2G1B HTR1D CHRNA4 PLIN5 JAK1 RPS6KB1 PIM1 JAK2 FLT1 ADRA2C HCRTR1 HRH2 ADRA2A TLR9 APOBEC3A AHR PDGFRB ADRA1D HTR6 SLC6A4 KIF11 RPS6KA3 KCNH2 ADRA1B ACHE CYP3A4 HTR2C CDK1 DRD5 HRH4 ADRA2B NTRK1 MAP3K10 CHRM3 HTR5A IKBKB FLT3 PDE3A SIGMAR1

Column: Table4.xls-Total-Gene_tagets_combining_all_the_four_databases
Genes (299): A1BG CHRM2 DRD5 SLC27A2 IL1B COL1A1 APOH GFAP SMO PPARGC1A HTR1D KNG1 MTNR1A CHRM1 PDE1A GC TDO2 KLC1 BRD3 HMGCR OPRK1 TTR APH1B HRH1 PSEN1 PDE4B MAPK8 NPY NFKB1 TLR9 CDC42 HRH4 ADRA1D HCRTR2 CMA1 ABCG2 CDK5R1 ADRA1B PDGFRB HTR1A PLP1 CDK4 BRD4 GAD2 RAPGEF4 ACHE C5 CYP1A2 KIF11 FOS LDLR TYK2 CYP2C19 TH IRAK4 CTSK CTDSP1 SLC2A4 HTR2A GPT F2 PIM1 INS C4A SOD1 HTR1B CHRM5 KCNAB1 PIM2 MTHFR DRD3 SLC22A5 SIGMAR1 CAPN1 BAZ2B CTSL NOS2 RPS6KB1 SREBF1 UCP1 RELN ALB HTR6 PIM3 FYN PLA2G1B NCSTN C4B ALPL SLC27A1 RET CHRM3 CHRNA4 CASP9 APP NTRK1 PDE8B C6 MMP1 KCNA5 BCL2A1 KDR AHR PPARG ABCB11 MAOA SERPING1 CTSB BAZ2A PDE7A MAPK14 ABCB1 DCLK1 PGGT1B APOA1 CREB1 RTN4 CSF1R BDNF GHSR BRAF CDK5 KCNH2 HMGCS1 A2M CFH RIPK2 TP53 ADRA1A SERPINI1 ADIPOQ DRD1 CPT2 FLT3 HTR5A JAK1 APOC3 ADRA2B ADRA2C CTSS CP CFB PDE3A PLAC8 HTR3A S1PR2 KCNJ6 IGF1R FNTA PREP NCAN SLC27A5 FN1 HTR1F APH1A PTGER2 KCNA1 CAT NPY5R TNF GRIA3 C9 NUMBL FLT1 DRD2 RBP4 KCNJ5 TSPO H1-0 KIT PARP1 NPEPPS PNPLA2 CHRM4 P2RY1 PTPN7 FOSL1 FGF2 IKBKB NR2F2 SERPINA3 DRD4 TRPV1 FABP1 C3 FNTB AQP4 CNR2 LEP PFKFB3 SLC1A1 TAAR1 CAMK2A CDK7 GSK3B HRG GALR3 CDK8 AKT1 HCRTR1 CTNNB1 JAK2 PRKCE ADCYAP1R1 SREBF2 BAX ACACA PIK3R1 IDO1 BCL2 APOB DUSP3 CNR1 APOBEC3A PYGL ATR NFE2L2 STAT3 SNAP25 KCNIP3 GPR139 AFM VIPR2 ITIH4 VLDLR RPS6KA3 SLC7A11 TRPV3 NPTN CTSG PRKAG2 APOA4 RELA GRIA2 HRH2 GAD1 APOBEC3G PRRC2A NEDD4 SHH KCNJ3 DYRK1A HTR1E MGAT2 CLK1 GPR35 ITIH2 PDGFRA HTR2B CCND2 SLC22A2 RORA GCLC PSEN2 MAP2 OPRM1 HMOX1 HTR2C ROCK1 ADRA2A MAOB OPRD1 CYP3A4 CLU BACE2 SC5D GHRL PLIN5 NR3C2 MTNR1B FASN F10 COMT SLC6A4 ELANE PRL MAL PSENEN IL10 AGRP RGS7 S100A9 BRD2 CS HSD11B1 RAC1 DAB1 TGM2 SYPL1 MAP3K10 POMC CDK1 ACOX1 SHBG BIK HTR7 IL6 PRKCB HPX

Column: Table5.xlsx-SwissTargetPrediction-Gene_tagets_for_quetiapine_screened_from_SwissTargetPrediction_database
Genes (100): NR1H3 GABRA5 HTR2C TGFBR1 MAPK13 BCL2A1 EGFR S1PR1 MET PIK3CB FNTB ADK APH1A PDE10A HTR2A PSEN1 CHRM4 PIK3CA FDFT1 MAPK11 APH1B KCNH2 ADRA1D CCNC DRD1 ABCB1 HTR1A PIK3CG HTR2B PIK3CD HRH4 AR ADRA1A NCSTN HRH1 CLK2 BRD4 PER2 DRD2 PYGL TKT HSD11B1 CCNB1 CCNB2 SMO MERTK PTGS2 CHRM5 AXL CLK4 ADRA2C SYK CDK9 METAP1 PGGT1B PTGS1 CFD CDK1 DYRK1B DRD3 SORD DYRK1A GSK3B BRD9 ADRA2A H1-0 AURKA CASP3 CETP P2RX3 CCNB3 ADRA1B CCNA1 CASP7 DRD4 AURKB PDE2A MAPK14 CLK1 AKR1C3 ADRA2B CDK2 PSEN2 CDK8 CRHR1 NTRK1 HTR7 S1PR3 CCNA2 FNTA AVPR1A ACACB CHRM2 TYRO3 PSENEN MTOR CHRM1 PTGES HTR6 SIGMAR1

Column: Table5.xlsx-TargetNet-Gene_tagets_for_quetiapine_screened_from_TargetNet_database
Genes (68): CHRM3 S1PR2 GALR3 IKBKB GPR35 CHRM5 CHRNA4 CHRM1 HTR5A KCNH2 SIGMAR1 CHRM2 DUSP3 HTR3A ADRA2C CTDSP1 ADRA1D SCN5A BCL2A1 CDC25B FLT1 SLC6A4 SLC6A3 TERT HRH4 DNMT1 HRH2 APOBEC3G BCHE ADRA2B HTR1D PLA2G1B PLIN5 HTR1F MAOA ADRA1B ADRA2A CACNA1G HRH1 FYN CASP9 NR2F2 PDGFRB HTR6 ALPL HTR1A APOBEC3A TLR9 DRD4 AHR RPS6KB1 DRD5 DRD2 HRH3 SIRT2 ESR2 ACHE DRD3 HTR2A DRD1 TYK2 HTR7 CHRM4 HTR2C HTR1E ESR1 SLC6A1 HTR1B

Column: Table5.xlsx-Total-Gene_tagets_combining_all_the_four_databases
Genes (165): DRD3 MAOA PGGT1B AVPR1A CACNA1G ADRA1A FYN HTR2B BRD4 H1-0 DRD1 TYK2 MAPK11 NR2F2 SMO PTGES HTR2A CAT CLK1 HTR2C CYP2D6 PDGFRB TERT HRH2 MET PDE10A PSEN2 CDK2 DRD2 ACACB ADRA2C CCNB3 CLK4 APOBEC3A NR1H3 PIK3CD ESR1 HSD11B1 ESR2 KCNH2 DUSP3 APH1A CLK2 P2RX3 SOD1 MTOR HTR1E RIPK3 SORD ADK MAP1LC3B ACHE CDK1 S1PR2 BCHE AURKB SLC22A5 APP FDFT1 PTGS2 CHRNA4 CNR2 GPR35 CASP7 MLKL BRD9 HTR1D APOBEC3G PRL FLT1 ALPL ADRA1B SCN5A PER2 HRH4 S1PR1 PSENEN CCNA1 HRH3 ABCB1 ADRA1D S1PR3 PLIN5 CCNA2 CYP3A4 HTR7 FNTB APH1B IKBKB GSK3B SIRT2 AKR1C3 PYGL MERTK CHRM3 FNTA SIGMAR1 TKT PTGS1 PDE2A CASP3 CTDSP1 HTR1A MPO HTR6 DYRK1A SLC6A3 PLA2G1B DRD4 PIK3CG NGFR PIK3CA CHRM1 PIK3CB CRHR1 MAPK13 HTR1F SYK CHRM2 HRH1 DNMT1 CCNB2 TLR9 CNR1 CHRM4 ADRA2B EGFR TYRO3 CHRM5 BDNF RIPK1 AXL BAX DYRK1B SLC6A1 CCNB1 NDUFV2 CDK9 BCL2A1 NCSTN ADRA2A HTR5A METAP1 CFD CASP9 HTR1B GABRA5 CDC25B RPS6KB1 TGFBR1 CDK8 DRD5 NTRK1 AHR GALR3 HTR3A MBP SLC6A4 CETP AR PSEN1 AURKA CCNC ABCG2 MAPK14
